Paper: PMC10149001 (part 1 of 2)
Source: Rummagene, which extracts columns of genes from supplementary tables. Genes are given as human symbols even where the study used another organism, and not in the table's order.

Column: 13148_2023_1471_MOESM1_ESM.xlsx-S3_Mutations_by_NGS-Unnamed_1; 13148_2023_1471_MOESM1_ESM.xlsx-S3_Mutations_by_NGS-Unnamed_12
Caption: ccRCCs from our tissue repository containing multiple distinct regions of the tumor (Additional file **1**)  Additional file 1. Table S1. Detailed summary of clinical parameters and patient data in ccRCC cohort. Table S2. Summary of ccRCC patients, number of FFPE blocks, and number of studied regions per block. Table S3. Detailed summary of mutations for each ccRCC patient. Table S4. List of 8,749 differentially methylated CpGs between ccRCC tumors and normals. Data are provided as a subset of Illumina EPIC array. Table S5. Detailed summary of medical history and patient data in normal kidney cohort. Table S6. List of 5,000 most variable CpGs in the intermediate ICC group. Data are provided as a subset of Illumina EPIC array. Table S7. List of 819 CpGs in the intermediate ICC groupassociated with survival in the TCGA-KIRC dataset. Data are provided as a subset of Illumina 450K array. Table S8. List of 435 GeneHancer CpGs conserved in at least any combination of 4 tumors. Data are provided as a subset of Illumina EPIC array. Table S9. List of 236 GeneHancer CpGs interacting with the gene they are located in. Data are provided as a subset of Illumina EPIC array. Table S10. List of 49 GeneHancer CpGs interacting with the gene they are located in and associated with better survival. Data are provided as a subset of Illumina 450K array. Table S11. Summary of Gerlinger and Gulati CNVs in ccRCC regions for each patient
Genes (145): AFDN AFF3 AKAP9 AKT1 ARHGAP26 ARID1A ARID2 ASXL1 ATM ATP2B3 ATR AXIN1 AXL BARD1 BCL2L2 BCORL1 BCR BRAF BRCA2 BRD3 BRD4 BRIP1 BTK CBLC CEBPA CHEK2 CIITA CLTCL1 CNTRL CREB3L1 CREB3L2 CREBBP CRTC3 CSF1R CSF3R DAXX DDX10 DNM2 DNMT3A DOT1L ELL EP300 EPHB1 ERCC2 ERCC4 ERCC5 ESR1 ETV1 ETV5 FANCF FANCG FBXW7 FLT1 FLT4 GAS7 GRIN2A HLF HNF1A HOXC13 HOXD11 IRS2 ITK KAT6A KAT6B KDM5C KDR KIAA1549 KLHL6 KMT2C LASP1 LCK LGR5 LIFR LRP1B MAML2 MAP3K1 MECOM MLLT1 MLLT10 MLLT6 MN1 MRE11 MTOR MYB MYD88 NCKIPSD NCOA4 NF1 NFE2L2 NFKB2 NOTCH2 NTRK3 NUP93 NUP98 NUTM1 OMD PBRM1 PCM1 PCSK7 PDCD1LG2 PDE4DIP PER1 PICALM PIK3CG PML PMS1 POLE POT1 PRDM1 PRDM16 PTCH1 PTEN PTPRC RAD50 RANBP17 RECQL4 RICTOR RNF213 RPN1 RUNX1 SDHAF2 SDHB SETD2 SMARCA4 SMO SPECC1 SPEN SSX1 STAG2 TET2 TFG TOP1 TP53 TPR TRIP11 TRRAP TSC1 UBR5 USP6 VEGFA VEGFB VHL XPC ZNF384 ZNF703

Column: 13148_2023_1471_MOESM1_ESM.xlsx-S6_5k_ICC_04-06-Unnamed_17
Genes (2244): A1BG A1CF AACS ABAT ABCA1 ABCA6 ABCA8 ABCB1 ABCC1 ABCC10 ABCC2 ABCC4 ABCG2 ABHD17C ABHD6 ABHD8 ABL1 ABLIM1 ABR ABTB2 ACADL ACAT1 ACLY ACMSD ACO2 ACOT1 ACOT11 ACOT7 ACOXL ACSF2 ACSF3 ACSL1 ACSM5 ACSS1 ACTN1 ACTN4 ACTR3C ACVR1 ADA2 ADAM12 ADAM9 ADAMTS12 ADAMTS16 ADAMTS19 ADAMTS2 ADAMTSL3 ADAMTSL5 ADAP1 ADAP2 ADARB2 ADCY1 ADCY5 ADCY7 ADCY9 ADD1 ADGRB1 ADGRD1 ADGRG1 ADGRG6 ADGRG7 ADGRL1 ADGRV1 ADH6 ADI1 ADIPOR2 ADTRP AFAP1 AFDN AFF1 AFF3 AFTPH AGAP1 AGAP2 AGBL4 AGFG1 AGK AGMAT AGMO AGPAT3 AGRN AGXT2 AHCYL2 AHDC1 AHNAK AHR AHRR AJAP1 AK4 AK5 AKAP13 AKAP6 AKR1C2 AKT2 ALB ALCAM ALDH1A1 ALDH2 ALDH3A2 ALDH7A1 ALDOA ALG9 ALKAL2 ALOX5AP ALPK2 ALPK3 ALPL ALX1 AMACR AMBRA1 AMOTL2 AMPD3 AMPH ANAPC5 ANGEL2 ANGPTL1 ANK2 ANKHD1 ANKRD11 ANKRD17 ANKRD22 ANKRD33B ANKRD45 ANKRD55 ANKS1B ANKS4B ANO6 ANTXR2 ANXA13 ANXA4 AOPEP AP1G1 AP1S1 AP1S3 AP2A2 AP3B1 AP3S1 AP4E1 APBA1 APBB1 APBB2 APCDD1 AQP1 AQP8 ARAP1 ARB2A ARFGAP3 ARG2 ARHGAP10 ARHGAP12 ARHGAP15 ARHGAP24 ARHGAP25 ARHGAP26 ARHGAP27 ARHGAP35 ARHGAP42 ARHGAP9 ARHGEF10 ARHGEF16 ARHGEF18 ARHGEF28 ARHGEF7 ARID1B ARID3A ARK2N ARL2BP ARMH3 ARNT2 ARPC4-TTLL3 ARRDC4 ARSB ARSG ASAP1 ASAP2 ASB13 ASB18 ASB8 ASCC1 ASH1L ASIC2 ASPSCR1 ASRGL1 ASTN2 ASXL2 ATCAY ATF7 ATF7IP ATG13 ATG16L1 ATG7 ATP11A ATP13A3 ATP13A4 ATP1A3 ATP2C1 ATP2C2 ATP8A1 ATP8A2 ATP8B1 ATP8B3 ATXN1 ATXN1L AUTS2 AXIN2 B3GALNT1 B4GALT5 BABAM2 BACE2 BACH2 BAIAP2 BASP1 BATF BBS2 BBS7 BBX BCAR3 BCAS1 BCAS3 BCL11A BCL11B BCL2 BCL2A1 BCL2L13 BCL3 BCL6 BCO1 BEND4 BEND6 BEND7 BEST3 BET1 BFSP2 BHMT2 BICC1 BIK BIVM-ERCC5 BKGD BLVRA BMPR1A BMPR1B BMPR2 BORCS5 BORCS7 BRD4 BRD7 BTBD16 BTBD9 BTLA BTNL3 C11orf21 C11orf52 C11orf65 C12orf42 C12orf56 C14orf180 C16orf54 C16orf96 C18orf63 C1QTNF1 C1QTNF3 C1orf21 C2orf80 C3orf22 C4orf50 C5orf15 C6orf132 CA3 CABIN1 CABP1 CACNA1A CACNA1C CACNA2D1 CACNA2D4 CADM1 CALCR CALCRL CALD1 CALN1 CAMK1D CAMK4 CAMKMT CAMTA1 CAP2 CAPN8 CARD11 CARD14 CARMIL1 CARMIL3 CASP2 CASP3 CASP8 CASZ1 CATSPERD CATSPERE CAVIN2 CBFA2T2 CBFA2T3 CBLB CBS CCDC102A CCDC141 CCDC146 CCDC150 CCDC18 CCDC181 CCDC198 CCDC3 CCDC32 CCDC50 CCDC57 CCDC6 CCDC61 CCDC69 CCDC83 CCDC88C CCL15 CCL20 CCL25 CCN1 CCND1 CCNG1 CCR6 CCT4 CD247 CD27 CD2AP CD300LB CD302 CD38 CD44 CD52 CD63 CD72 CD81 CD8B CD96 CDADC1 CDC25B CDC42EP4 CDC42SE2 CDCA2 CDH1 CDH13 CDH18 CDH2 CDH23 CDH4 CDH7 CDHR2 CDK14 CDK18 CDK6 CDKAL1 CDKN1C CDKN2C CEACAM21 CECR2 CELF2 CELSR1 CENATAC CENPP CENPU CEP112 CEP135 CEP57 CERS3 CES4A CFAP299 CFAP61 CFAP90 CFAP91 CFDP1 CFHR5 CFLAR CGN CGNL1 CHCHD2 CHCHD3 CHD1 CHD5 CHDH CHFR CHLSN CHN2 CHODL CHST11 CHST13 CHST8 CIAO3 CIAPIN1 CIMIP2A CIRSR CISD1 CIT CLASP1 CLASP2 CLCN7 CLDN10 CLDN12 CLEC16A CLEC2B CLIC4 CLINT1 CLMB CLMN CLOCK CLPB CLPTM1L CLRN3 CLTCL1 CLVS1 CMIP CMSS1 CMYA5 CNNM3 CNOT8 CNR2 CNTFR CNTN5 CNTN6 CNTNAP2 CNTNAP4 COA8 COBL COBLL1 COL12A1 COL14A1 COL16A1 COL17A1 COL18A1 COL23A1 COL26A1 COL4A3 COL5A1 COL6A3 COMMD1 COMMD10 COP1 COX10 COX7A1 COX7B2 CPA4 CPA5 CPA6 CPAP CPEB3 CPLX1 CPN1 CPNE1 CPNE3 CPS1 CPXM2 CR2 CREB3L2 CREB5 CRISPLD1 CRTC1 CRYBB3 CRYL1 CSGALNACT1 CSGALNACT2 CSMD1 CSNK1D CSNK1G1 CSNK1G2 CSNK1G3 CSPP1 CSRNP3 CSRP3 CTBP1 CTBP2 CTC1 CTDSPL2 CTIF CTNNA1 CTTN CTTNBP2 CUBN CUL3 CUX1 CUX2 CWC22 CXCL11 CXXC5 CYB5A CYFIP1 CYFIP2 CYP1A1 CYP1B1 CYP2C19 CYP2F1 CYP4F22 CYREN CYSTM1 CYTH1 CYTIP DAB2IP DAG1 DAPK1 DAPK3 DARS1 DAXX DAZAP2 DCAKD DCD DCDC2C DCHS1 DCK DCPS DCUN1D1 DCUN1D2 DCUN1D3 DCUN1D4 DEAF1 DEFB127 DEGS2 DENND1A DENND3 DENND5B DEPDC4 DERA DGCR2 DGKD DGKI DHCR24 DHRS9 DHX29 DIP2C DIPK1B DISC1 DIXDC1 DLG1 DLGAP1 DLGAP2 DLGAP4 DMBT1 DMGDH DMRT1 DMTN DNAH10 DNAH3 DNAH9 DNAI7 DNAJC11 DNAJC14 DNAJC16 DNAJC5 DNAJC6 DOCK1 DOCK4 DOCK8 DOCK9 DPF1 DPF3 DPP6 DPP8 DPT DPYSL2 DPYSL5 DSCAML1 DSE DST DTD1 DTNB DTYMK DUOXA1 DYNC1H1 DYNLL1 DYRK1A E2F3 E2F8 EAF2 EBF1 ECE1 EDAR EDC3 EEA1 EEF1E1 EFCAB9 EFEMP1 EFHD1 EFNA5 EGFR EGLN1 EGLN3 EHBP1L1 EHD1 EHD3 EHF EHHADH EIF2S1 EIF3H EIF4E3 EIF4G3 ELAPOR1 ELAVL1 ELAVL4 ELL ELMO1 ELN ELOVL5 EMC2 EMC8 EML6 EMP2 ENPEP ENPP3 ENTPD1 ENTPD5 EPB41L2 EPDR1 EPHB6 EPM2A EPN1 EPN2 EPS8 ERAP2 ERCC6L2 ERGIC1 ERI3 ERICH1 ERICH5 ERN1 ERVV-2 ESPN ESRRG ETV1 EVI2A EVI5 EVL EVX1 EXOC3L2 EXOC4 EXOC6B EXT1 EXT2 EYA4 F2R F5 FAAH FAAP20 FABP6 FABP7 FADS2 FAM107B FAM110B FAM124A FAM13A FAM151B FAM163B FAM168B FAM178B FAM186B FAM193B FAM20A FAM20C FAM227B FAM3B FAM3C FAM53B FAM53C FAM78A FAM81A FAN1 FANCC FARS2 FAT1 FBN1 FBN2 FBN3 FBRSL1 FBXL17 FBXO16 FBXO21 FBXO40 FBXO5 FBXW7 FCAR FCHO1 FCHSD2 FCMR FCSK FECH FER FERMT2 FERMT3 FFAR2 FGF3 FGFBP2 FGFR1OP2 FGFR2 FGGY FHIP1A FHL2 FILIP1 FILIP1L FLI1 FLNB FMN1 FMNL2 FMO1 FMO2 FNBP1 FNDC3B FNIP2 FNTA FOLR1 FOSB FOXK1 FOXK2 FOXN3 FOXO1 FOXP2 FOXP4 FOXRED2 FPR3 FRK FRMD3 FRMD4A FRMD4B FRMD5 FRMPD1 FRMPD2 FRYL FSTL4 FTCD FTO FUBP1 FUT3 FUT6 FYB1 FYB2 FYN FZD1 G6PC1 GAB1 GAB2 GABARAPL1 GABBR2 GABRA5 GABRG3 GAK GAL3ST1 GALNT10 GALNT11 GALNT14 GALNT17 GALNT18 GALNT2 GALNT9 GALNTL6 GALR1 GARIN5A GARRE1 GAS2 GAS7 GATA4 GATD1 GATD3 GBX2 GCN1 GCNT1 GCSAML GDA GDF6 GET1 GFI1 GFPT2 GFRA4 GGA1 GGA3 GGT1 GGTA1 GIGYF2 GIMAP2 GIMAP4 GIPC2 GIPR GIT2 GLDC GLG1 GLI3 GLIS1 GLIS3 GLP2R GLRA1 GLRX3 GLTPD2 GLYAT GLYATL1 GMDS GNA15 GNAL GNAO1 GNAT2 GNAT3 GNG12 GNG7 GNPDA1 GOLM1 GON7 GOSR2 GOT1 GP5 GPATCH2 GPC6 GPD2 GPNMB GPR18 GPR35 GPR37 GPR39 GPX2 GRAMD1C GRAMD2B GRAMD4 GRB10 GRB2 GREB1 GREB1L GREM2 GRHL2 GRIA1 GRID1 GRIK1 GRIN2A GRIN2B GRIN3A GRIP2 GRK5 GRM1 GRM5 GSAP GSDMD GSE1 GSG1L GSPT1 GSS GSTCD GSTM2 GSTP1 GTF2F2 GTF2H5 GTF2IRD1 GTF3C1 GYS2 HAND2 HAO1 HAVCR1 HCAR1 HCAR2 HDAC4 HDC HECW2 HEG1 HEMGN HEPACAM2 HHIP HHLA2 HIBADH HIP1 HIP1R HIPK2 HJV HKDC1 HLA-DPA1 HLA-DRA HLF HMBS HMGA2 HMOX1 HNF4A HNF4G HNRNPF HOMER2 HOXA3 HOXA5 HOXC4 HOXC9 HOXD3 HOXD4 HOXD9 HPCAL1 HPGDS HPS4 HRH2 HS6ST1 HSBP1L1 HSD17B12 HSD17B14 HSD17B3 HSF2BP HSPA12B HSPB8 HSPB9 HSPG2 HTN1 HTR3C HTR5A HTRA1 HTT HUNK HYAL1 HYAL4 ICOS IDH2 IDUA IFIT2 IFNGR2 IFT140 IGDCC4 IGF1R IGF2BP1 IGF2BP3 IGF2R IGFALS IGFBP7 IGFLR1 IGSF11 IGSF23 IHO1 IKZF1 IKZF2 IKZF3 IL17RB IL1B IL1R1 IL6R IMMP2L IMPA2 IMPACT INAVA ING1 INHBA INPP4B INPP5A INSC INSR INSYN2A IP6K1 IPO11 IPO13 IQCE IQGAP1 IRAG1 IRF1 IRS2 IRX1 IRX4 ISX ITCH ITGA1 ITGAE ITGB2 ITGB5 ITGB8 ITIH4 ITIH5 ITK ITPR2 ITPRID2 ITSN1 IYD JAK3 JAKMIP2 JAKMIP3 JAM2 JARID2 JAZF1 JHY JMJD1C KALRN KANK1 KATNIP KAZN KBTBD8 KCNA7 KCNAB2 KCNE4 KCNIP3 KCNIP4 KCNJ15 KCNJ16 KCNK15 KCNK5 KCNMA1 KCNMB1 KCNMB3 KCNN1 KCNQ1 KCNQ5 KCTD1 KCTD2 KCTD7 KDM4B KDM5A KDM7A KDM8 KHSRP KIAA1217 KIAA1549 KIAA1614 KIAA1958 KIAA2012 KIF17 KIF26A KIF26B KIF5C KIRREL1 KIRREL3 KLC3 KLF7 KLHDC2 KLHDC7B KLHL26 KLHL35 KLHL6 KLK11 KNDC1 KPNA5 KRABD3 KRT1 KRT27 KRT6A KRT75 KRT79 KRT8 KRTAP21-3 KSR1 KYAT1 L3MBTL4 LACC1 LAMA4 LANCL2 LARGE1 LARP1 LARS2 LASP1 LAX1 LBR LCK LCLAT1 LCP2 LDLRAD4 LEAP2 LETM1 LFNG LGALS3 LGALS4 LGMN LGR4 LHFPL2 LHPP LIMCH1 LIMD1 LIMK2 LIN54 LIN7A LIPC LLGL2 LMF1 LMO1 LMOD3 LMTK1 LMTK2 LMX1A LMX1B LNPEP LNPK LOC728392 LPCAT1 LPP LRBA LRCH1 LRCH3 LRIG1 LRMDA LRP4 LRP5 LRRC31 LRRC41 LRRC47 LRRC4B LRRC4C LRRC61 LRRC74A LRRC8B LRRC8C LRRC8D LRRN4 LRRTM2 LSM14A LSP1 LTB LTBP4 LY86 LYL1 LYPD4 LYRM1 MACROD1 MACROH2A2 MAD1L1 MAEA MAGI1 MAGI2 MAGI3 MAJIN MAK MALL MALSU1 MAML1 MAML2 MAML3 MAN1B1 MANBA MAP2K2 MAP2K6 MAP3K13 MAP3K20 MAP3K5 MAP4K1 MAP4K4 MAP7 MAPK10 MAPKAPK2 MAPKBP1 MAPRE3 MAPT MARF1 MARK2 MAST4 MATK MB21D2 MBOAT1 MBTPS1 MCC MCF2L MCM9 MCTP1 MCTP2 MDFIC MDN1 MED12L MEF2A MEF2C MEGF10 MEGF6 MEI1 MEIS1 MEIS2 MEST MET METRNL METTL15 METTL24 MFHAS1 MGAM MGAT3 MGAT5B MGLL MGMT MIA2 MIB1 MIB2 MICAL1 MICAL2 MICAL3 MIER1 MIER2 MIGA2 MIMS1 MIPEP MITF MLC1 MLEC MLLT10 MLLT3 MLXIP MLYCD MME MMP11 MN1 MNX1 MOB1B MOB3A MON2 MORN1 MPHOSPH9 MPL MPO MPPED1 MPRIP MPST MPZL3 MRC2 MRI1 MROH5 MRPL35 MRPL57 MRPS18A MRTFA MS4A4A MS4A5 MSH3 MSI2 MSLN MSR1 MSRA MTAP MTCL1 MTCL3 MTF1 MTHFD1L MTHFS MTMR10 MTMR2 MTSS1 MTURN MTX2 MUC15 MUC6 MUSK MXI1 MXRA7 MYBPC1 MYDGF MYH15 MYL11 MYLK MYO16 MYO18A MYO5B MYO9A MYO9B MYOM2 NAA50 NACC1 NADK NALF1 NAV2 NAV3 NBEA NCK1 NCKAP1L NCKIPSD NCOA1 NCOA3 NCOR2 NCR2 NCS1 NDRG4 NDST2 NEBL NECAB1 NECAB2 NEDD4L NEDD9 NELL2 NF1 NFAT5 NFATC2 NFE2L3 NFIA NFIC NFKB1 NFKBIZ NFX1 NHEJ1 NIBAN2 NIN NINL NIPBL NISCH NKX6-2 NLGN1 NLK NLRC3 NLRP2 NLRP7 NME5 NME7 NNT NOD2 NOL10 NOL3 NOL9 NOTCH3 NOTO NPAS3 NPEPPS NPFFR2 NPL NPY NR1H4 NR2F1 NR3C1 NREP NRF1 NRG2 NRP1 NRXN1 NRXN2 NSD3 NSMCE2 NSUN4 NSUN6 NT5DC3 NTM NTNG2 NUCB1 NUCB2 NUDCD3 NUMB NUMBL NUP210 NUP98 NVL NXN NXPH1 OAT OCIAD2 OGFOD3 OGFRL1 OLFM3 ONECUT1 OPCML OPRM1 OPTN OR1L4 OR2AK2 OR2W1 OR4C6 OR51B5 OR51T1 OR5K4 OR9Q1 OSBP2 OSBPL3 OTULIN OVGP1 OVOL1 OXCT1 PAAF1 PABPC1L PACS1 PACS2 PADI1 PADI2 PAFAH1B2 PALMD PAM PAPLN PAPOLA PAPSS1 PAPSS2 PAQR6 PARD3 PARN PARP15 PARVG PAWR PAX2 PBX1 PC PCBP3 PCCA PCDHA6 PCDHB13 PCDHB4 PCDHGA4 PCID2 PCIF1 PCLO PCOLCE2 PCSK6 PCTP PCYT1A PDE11A PDE1A PDE1C PDE2A PDE4D PDE7A PDE8A PDE8B PDE9A PDF PDGFA PDGFRB PDIA5 PDLIM1 PDLIM3 PDLIM4 PDLIM5 PDXK PDZD2 PDZK1 PELI1 PER2 PERP PEX13 PEX14 PEX5L PFKFB2 PFKFB3 PFKM PFKP PFN3 PGAP1 PGF PGGHG PGM1 PHACTR1 PHC3 PHF20 PHF21B PHF3 PHKG1 PHOX2A PHYHD1 PIBF1 PIEZO2 PIGN PIGS PIK3CD PIK3CG PIK3R1 PIK3R3 PIP5K1B PITPNM2 PKD1L3 PKDCC PKHD1L1 PLA2G12B PLA2G4A PLA2G6 PLAAT3 PLAAT5 PLAC8 PLAU PLCB1 PLCB4 PLCD3 PLCD4 PLCE1 PLCG2 PLCH2 PLCXD2 PLCZ1 PLD1 PLD5 PLEK PLEKHA5 PLEKHA7 PLEKHG1 PLEKHH1 PLEKHM3 PLEKHN1 PLK2 PLPP3 PLPP4 PLS1 PLSCR4 PLXNA4 PLXNB2 PLXNC1 PLXND1 PM20D2 PMVK PNPLA7 POGLUT3 POLE POLI POLM POLR1A PON3 POR POU4F2 POU6F2 PPA2 PPAN-P2RY11 PPARA PPARG PPARGC1A PPFIA1 PPFIBP1 PPL PPM1H PPM1L PPP1R12B PPP1R14C PPP1R16B PPP1R18 PPP2R1A PPP3CA PPP4R4 PPP6R2 PPT2 PRAG1 PRDM1 PRDM16 PRDM2 PRDM7 PRDM8 PRICKLE2 PRIMA1 PRKACB PRKAG2 PRKAR1B PRKCA PRKCB PRKCE PRKCQ PRKCZ PRKG1 PRKN PRLR PRODH2 PROM1 PROS1 PROSER2 PROX1 PRPF39 PRPSAP1 PRTFDC1 PRUNE2 PSAP PSG5 PSMA6 PSMB7 PSMB8 PSMG3 PSORS1C1 PSPH PTGDR2 PTGER4 PTGES PTGS1 PTK2 PTN PTP4A2 PTPN1 PTPN14 PTPN22 PTPN6 PTPRC PTPRD PTPRF PTPRG PTPRK PTPRN2 PTPRR PTPRS PVALEF PXYLP1 PYGB PYROXD2 QDPR QRFPR R3HDM2 R3HDM4 RAB11FIP1 RAB11FIP2 RAB11FIP3 RAB20 RAB40B RAB40C RAB43 RAB6A RABGAP1L RAC1 RAD51B RALGDS RANBP17 RAP1GAP2 RAPGEF1 RAPGEF4 RAPGEF5 RASA2 RASA3 RASAL3 RASGEF1B RASGRP2 RASGRP4 RASSF1 RASSF2 RASSF3 RASSF6 RASSF8 RBFOX1 RBFOX3 RBM20 RBM24 RBM26 RBM33 RBM46 RBM47 RBMS1 RBMS2 RBP5 RBPMS RCBTB2 RCN3 RD3 RDH10 RDH12 RDH13 RECK REEP3 REPIN1 RERE RETREG1 REV1 RFC1 RFLNB RFWD3 RFX2 RGL1 RGL3 RGS11 RGS12 RGS3 RHBDF2 RHBDL3 RHD RHEB RHOBTB1 RHOH RHPN1 RIMBP2 RIMS2 RIN2 RIN3 RIPK4 RIPOR2 RIPOR3 RIT1 RLN1 RMND1 RND1 RNF135 RNF144B RNF150 RNF175 RNF212B RNF216 RNF220 RNH1 RNLS ROBO1 ROBO2 ROR1 RORA RORC RPA3 RPS6KA2 RPS6KA5 RPTOR RREB1 RSL1D1 RSPH10B2 RSPH14 RTN4IP1 RUBCN RUBCNL RUNDC3B RUNX1 RUNX2 RUNX3 RXFP1 RXRA RYR2 S100A14 S100A16 SACK1A SALL1 SAMD14 SAMD4A SAMHD1 SAP30 SATB2 SBNO2 SCAF11 SCAPER SCARB1 SCG5 SCGB3A1 SCGB3A2 SCHIP1 SCML4 SCN10A SCN8A SCNM1 SCNN1B SCT SCTR SCUBE1 SDCCAG8 SDK1 SDK2 SEC14L2 SEC16B SEC22B SEC23B SECISBP2 SEL1L3 SELENOV SELPLG SEMA3B SEMA4B SEMA4D SEMA4G SEMA5A SEMA5B SEMA6A SENP8 SEPSECS SERPINA6 SERPINB11 SERTAD2 SESN1 SETD3 SETMAR SEZ6L SF3A2 SF3B2 SFMBT1 SGCD SGK1 SGK2 SGMS2 SH2D3C SH3BGR SH3BP2 SH3BP5 SH3D19 SH3GL3 SH3RF1 SH3RF2 SH3RF3 SH3TC1 SHANK2 SHB SHC1 SHH SHISA3 SHPRH SHROOM3 SHTN1 SIAH1 SIAH2 SIDT1 SIGLEC9 SIK3 SIL1 SIM1 SIM2 SIPA1L3 SKI SLA SLAMF6 SLC12A1 SLC12A3 SLC12A7 SLC12A9 SLC13A1 SLC13A3 SLC14A2 SLC16A12 SLC17A1 SLC17A2 SLC17A3 SLC1A3 SLC1A6 SLC1A7 SLC20A2 SLC22A1 SLC22A12 SLC22A16 SLC22A24 SLC22A3 SLC22A5 SLC22A6 SLC23A2 SLC24A3 SLC25A42 SLC25A46 SLC26A5 SLC27A2 SLC28A1 SLC2A2 SLC2A5 SLC35C1 SLC35D4 SLC35E1 SLC37A1 SLC37A3 SLC37A4 SLC38A10 SLC38A4 SLC38A8 SLC38A9 SLC39A14 SLC39A4 SLC3A1 SLC44A5 SLC45A3 SLC48A1 SLC4A4 SLC5A1 SLC5A10 SLC5A11 SLC5A4 SLC67A1 SLC6A12 SLC6A4 SLC6A6 SLC7A6 SLC7A9 SLC9A1 SLC9A9 SLCO5A1 SLIRP SLIT1 SLK SLX4IP SLX9 SMAD1 SMAD9 SMCO3 SMCO4 SMIM22 SMOC2 SMYD4 SNAP23 SNCA SND1 SNRPB2 SNTB1 SNTG1 SNTG2 SNX10 SNX2 SNX29 SNX8 SOAT2 SOCS6 SORBS1 SORBS2 SORBS3 SORCS2 SORT1 SOX5 SOX6 SP110 SP140L SPARC SPATA13 SPATA24 SPATS2 SPATS2L SPECC1 SPEG SPEN SPG21 SPI1 SPINK2 SPN SPNS2 SPO11 SPTBN1 SPTBN4 SRBD1 SRD5A3 SRL SRPK2 SRSF4 SSBP2 SSBP3 SSU72 ST14 ST3GAL2 ST3GAL5 ST8SIA4 ST8SIA5 STAG1 STAMBP STAP1 STAP2 STARD13 STAT3 STAT5B STIM1 STK16 STK17A STK24 STK32B STK39 STON1-GTF2A1L STON2 STOX2 STRADB STX18 STX3 STX8 STXBP1 STXBP6 SUCLA2 SUCLG1 SUFU SUGCT SUGP2 SULT2B1 SVIL SYN3 SYNDIG1 SYNE1 SYNE2 SYNPO SYT1 SYT13 SYT6 SYTL2 SYTL3 SZT2 TAAR6 TAC1 TACC1 TACC2 TAF1D TAFA2 TAFA5 TAGAP TANGO6 TANK TAOK3 TAP1 TAX1BP1 TBC1D1 TBC1D16 TBC1D2 TBC1D30 TBC1D5 TBC1D8 TBC1D9 TBCD TBCEL TBX15 TBX20 TBXAS1 TBXT TCF12 TCF3 TCF7L2 TCHH TCP11L1 TDG TDRD3 TEAD1 TEAD4 TENM2 TENM4 TESC TESPA1 TET1 TET2 TEX30 TFEC TFR2 TGFBR3 TGIF1 THBS1 THOC1 THOC5 THRA THRB THRSP THSD4 THY1 TIAM1 TIAM2 TIMM23B TINAG TINAGL1 TIPE2 TK1 TLN2 TLR1 TM4SF20 TM7SF3 TMC5 TMC6 TMCC1 TMCC3 TMEM101 TMEM108 TMEM120B TMEM127 TMEM132D TMEM139 TMEM150B TMEM156 TMEM163 TMEM167B TMEM17 TMEM176B TMEM178A TMEM184B TMEM200A TMEM213 TMEM244 TMEM252 TMEM26 TMEM266 TMEM44 TMEM45A TMEM45B TMEM51 TMEM63A TMEM63C TMEM91 TMIGD3 TMPRSS3 TMPRSS6 TNFAIP3 TNFAIP6 TNFAIP8 TNFRSF11B TNFRSF19 TNFSF10 TNFSF4 TNIK TNIP1 TNK1 TNK2 TNPO3 TNR TNRC18 TNRC6A TNS3 TNXB TOLLIP TOM1L2 TOMM5 TOP1MT TOP6BL TOX3 TP63 TP73 TPD52 TPK1 TPM1 TPMT TPP2 TPRG1L TPSG1 TRABD TRAK1 TRAK2 TRAM2 TRANK1 TRAP1 TRAPPC10 TRAPPC12 TRAPPC9 TREML2 TRERF1 TRIB3 TRIM10 TRIM44 TRIM55 TRIM58 TRIM61 TRIM71 TRIM9 TRIO TRIOBP TRIQK TRMT44 TRPM1 TRPM2 TRPM8 TRPS1 TRPV3 TSACC TSHZ3 TSKU TSPAN12 TSPAN18 TSPAN4 TSPAN5 TSPAN8 TSPAN9 TSPOAP1 TTC21B TTC28 TTC3 TTC5 TTLL6 TTPA TTYH1 TTYH2 TTYH3 TUBA1C TUBGCP2 TUFT1 TUSC1 TXK UACA UBA5 UBASH3B UBD UBE2H UBE2J2 UBE2Q1 UBE4B UBLCP1 UBN1 UBQLN1 UBR4 UBXN11 UBXN2B UBXN6 UCN3 UFSP2 UGCG UGDH UGT1A1 UGT1A10 UGT1A3 UGT1A6 UGT2A3 UGT2B4 UMODL1 UNC5CL UNC5D UPP2 UROC1 USH1C USH2A USP24 USP31 USP32 USP39 USP44 USP6NL UST UTF1 UTP4 UTP6 UTRN UXS1 VARS2 VCAM1 VCAN VEZT VIPR2 VMO1 VMP1 VNN1 VNN2 VPS13D VPS35L VRK2 VSTM5 VWC2 WBP1L WDR20 WDR45B WDR62 WDR70 WDR72 WDR86 WDR91 WDTC1 WFDC1 WHRN WNK4 WNT5A WSB2 WTIP WWC1 WWC2 WWOX WWP2 WWTR1 XBP1 XIRP1 XPR1 XXYLT1 XYLT1 YAP1 YBEY YTHDF3 ZAN ZBED11 ZBTB16 ZBTB18 ZBTB20 ZBTB34 ZBTB38 ZBTB48 ZC3H12D ZC3H3 ZC3HC1 ZCCHC7 ZDHHC7 ZFAT ZFHX3 ZFP42 ZHX3 ZMAT4 ZMYM2 ZNF135 ZNF148 ZNF184 ZNF232 ZNF274 ZNF3 ZNF385B ZNF395 ZNF423 ZNF471 ZNF473 ZNF532 ZNF569 ZNF577 ZNF608 ZNF609 ZNF611 ZNF648 ZNF654 ZNF667 ZNF689 ZNF710 ZNF835 ZNHIT6 ZNRF3 ZRANB3 ZSCAN10 ZSCAN31 ZSWIM6 ZZEF1 ZZZ3
